Paper: PMC4961377
Source: Rummagene, which extracts columns of genes from supplementary tables. Genes are given as human symbols even where the study used another organism, and not in the table's order.

Column: pgen.1006143.s009.xlsx-S8_Table-S8_Table_Genes_in_the_network_in_Fig_5C_associated_with_functional_pathways
Caption: from the set of transcripts distinctively found in the frontal lobe. S7 Table and **S8 Table**  Genes in the network in Fig 5C associated with functional pathways.(XLSX)  Click here for additional data file
Genes (16): RAB8B, LDLR, B2M, LDLRAP1, GBP1, IL18, HLA-DQA2, F2, CLCF1, RAB27A, HLA-DQB1, ICAM1, MAP3K8, HLA-DQA1, PTPN6, IRF1
